Paper: PMC3734181
Gene lists read by software from the paper's tables and supplementary files (Rummagene). Names were converted to human gene symbols, whatever the organism studied; row order is not kept.

Column: pone.0069444.s003.xls-Top_50_HF-IF-Gene_Symbol
Caption: genes in the different fertility-classified heifers using Pearson correlation coefficient analysis (Fig. 5 and **Table S2**)  Lists of transcripts clustered in the endometrium.(XLS)  Click here for additional data file
Genes (37): PBK, EGFL8, ABCA6, IGSF10, GPR142, CLIC5, MRPL12, LIPA, TXNIP, TOX3, ABCA10, SIRT5, TEX9, REEP6, PCDH17, PTPRK, TACSTD2, H1-3, SERPINA11, GATD1, SAT1, HEATR6, L2HGDH, GC, PDE6G, MDM4, ALOX5, NRXN1, ZWINT, SEH1L, BCO2, LPIN2, FAM161B, ZNF277, GOLM2, GAN, WLS

Column: pone.0069444.s003.xls-Top_50_HF-IF-Hsa_Gene_symbol
Genes (44): IL32, ALOX5, MRPL12, MDM4, TOX3, GPR142, SERPINA11, PBK, BCO2, L2HGDH, SAT1, HEATR6, CLIC5, TACSTD2, IGSF10, ABCA10, FAM161B, NRXN1, GALNT17, H2BC13, LIPA, GAN, TEX9, SIRT5, ZWINT, LPIN2, REEP6, TXNIP, SEH1L, GOLM2, GC, PTPRK, ABCA6, NUFIP2, HAVCR1, EGFL8, H1-3, PNP, WLS, PCDH17, PDE6G, GATD1, SCIMP, ZNF277

Column: pone.0069444.s003.xls-Top_50_HF-SF-Gene_Symbol
Genes (41): GNL1, NUDT4, OXTR, PSME3, HDHD3, MCTP2, KIF5C, CXCL2, ATP6V0A4, RND1, GBP7, H2BC21, WFDC2, KRT7, SOX10, ZFAND1, MEP1B, CCL5, SERHL2, MOSPD3, TMEM9B, DYNC2I2, ASPG, ZNF277, FRAT2, CLEC2L, BCAT1, DAO, ATP13A5, APOLD1, CNMD, QPCT, TMPRSS5, CHST2, NRXN1, RNASE10, FGF12, KCNIP4, DRC9, VPS25, SIX3

Column: pone.0069444.s003.xls-Top_50_HF-SF-Hsa_Gene_symbol
Genes (42): SERHL2, APOLD1, FRAT2, CLEC2L, KCNIP4, QPCT, GBP6, ATP13A5, H2BC21, PSME3, NUDT4, MOSPD3, ASPG, WFDC2, ZNF277, MEP1B, DAO, SOX10, OXTR, CCL5, SIX3, NRXN1, RND1, DYNC2I2, HDHD3, GNL1, FGF12, BCAT1, TMEM9B, VPS25, RNASE10, ATP6V0A4, CXCL2, ZFAND1, GBP4, CHST2, MCTP2, KRT7, DRC9, CNMD, KIF5C, TMPRSS5
